Source: Rummagene, which extracts columns of genes from supplementary tables. Genes are given as human symbols even where the study used another organism, and not in the table's order.

Genes (5): WASHC3, WASHC1, WASHC4, TRIM62, VPS35
Column: 44319_2026_942_MOESM1_ESM.pdf-2-Gene

Paper: PMC13694701
